Paper: PMC4725456
Source: Rummagene, which extracts columns of genes from supplementary tables. Genes are given as human symbols even where the study used another organism, and not in the table's order.

Column: ijo-48-02-0690.nxml--Unnamed_0
Genes (5): BRAF, KRAS, SOX9, TP53, YES1
